Paper: PMC5111004
Source: Rummagene, which extracts columns of genes from supplementary tables. Genes are given as human symbols even where the study used another organism, and not in the table's order.

Column: GroschelMCS001180.nxml--Gene
Caption: highly expressed on the RNA level because of a focal amplification on Chromosome 12p (**Table 1**)  Somatic variants of potential interestARID1APIK3CDNCOA1MSH3FAT2MDC1EGFRPPAPDC2;PTPRDCDKN2ATET1TUBB8; PRPF18C12orf39; RASSF8KRASSETD3SETD1ATP53
Genes (13): TP53, FAT2, EGFR, MDC1, SETD3, PIK3CD, CDKN2A, NCOA1, TET1, SETD1A, MSH3, ARID1A, KRAS

Column: supp_mcs.a001180_SuppTabS1.xls-snvs-GENE
Caption: Supplemental Material
Genes (312): BAZ2B, C10orf120, TRMT2B, SLC14A1, MYOCD, ZNF648, OR9Q2, EDA, NRDE2, IGSF1, DACT1, TENM4, TUT4, RAPGEF6, CNTNAP2, MUC5B, PHKB, NPHP4, DSC3, C11orf16, PRKDC, RASGEF1C, SOWAHD, OTUD7A, MIA2, ETAA1, TRIM56, ADGB, KCNK13, NAV3, AQP1, DDX60, RCSD1, PNN, FRAT2, ARHGEF6, RCC1L, MYBPH, TCEAL6, ZNF628, DOP1B, CELSR3, PLXNA3, U2AF1, HCFC1, USP24, HCRTR1, ZNF383, AFMID, GALNTL5, ATP2B2, GPRC5D, WNT8A, SLC35A4, CDCA4, ACVR2A, SLC16A2, MYOM2, GPR88, CYP4A11, DST, HPS5, CEP192, PLAAT5, CAMKK1, DCAF4L2, ADNP2, RUBCN, OVCH2, LDHC, ERGIC3, FRMPD4, ZFHX4, ENDOD1, KRT36, OR2T2, GRN, NRXN3, RNF128, PTPN14, FBXW11, CEP72, ZNF765, INSR, ZNF440, CASR, PPIG, PBX1, EPS8, ASZ1, COL3A1, RNF169, PLXNB3, CLCN1, KNTC1, APP, SATB1, PCDHAC1, TMEM215, UGT2B28, RELN, ASPM, EIF5, TDRD6, KIF16B, COL11A1, POU5F1B, TEX44, SNRPA1, MAGEB6, PLCL1, NDUFS2, ANKRD7, SLIT2, ADCYAP1R1, RDH12, DYNC2H1, TLE4, CDH23, HELB, FAT2, NREP, TIAM1, GJD2, ZC3H4, SUSD1, DPPA3, ADGRA2, SLC18A1, FAM186B, ARHGAP40, KCNJ3, L1CAM, PCDHA5, CSN3, GRIK1, PIP, GADD45GIP1, XIAP, FAM178B, SERPINA3, UNC79, RBFOX1, TRPM2, ZFP82, DYM, CYFIP1, GAL3ST3, THAP9, AIRE, REG1B, AGO2, TMC1, PAMR1, ZIC3, NAV2, SLC26A4, MLXIP, PIK3CD, TET1, SF3A2, DGKH, LEPR, EPN3, ERGIC2, LPIN1, OR5B17, EFHD2, DCDC1, THOC2, MANEA, MMP2, P3H2, NCOA1, DYRK3, PLEKHA5, KEAP1, PUM1, SNX13, CXorf66, F8, ADGRB3, TOPORS, ZSWIM5, NTM, PAM, ANK3, THRA, AMOT, UNC45B, HOXA11, PAIP1, OR5AC2, DDOST, PCDHAC2, BCL2L10, OR2M5, LRRIQ4, TTN, VN1R2, SPAG5, OR6C74, HAUS6, GFRAL, VWF, EFHC1, KLKB1, SLC38A2, PANK4, APOD, RGS6, ZNF423, HDAC4, HTR7, RNFT2, CHD6, SPRED2, RRAGD, SLC4A10, PNPT1, RNF180, MYO5A, RTL4, ZNF804B, LAS1L, AGBL4, TCAIM, FMO4, TMPO, USH2A, ABCC8, ZSCAN20, JPH1, PCDH19, OR2A25, SETD1A, MYOC, PZP, DNAH11, GLB1L3, ERN1, OR4K17, POLR1F, PRUNE2, PCSK6, HOXA10, MDC1, GDPD2, KRAS, ATP2A2, PCLO, NBEA, LRRTM4, VPS13C, PIWIL1, LINGO1, PRODH2, GLRB, NFATC2, SETD3, EXPH5, OPRM1, ZSCAN10, SLC22A3, COL14A1, PCDHB11, THBS2, INPP5D, SLC6A7, ITIH2, KIAA1549L, TMEM178A, OR1J4, UNC5B, CEP85L, FOXD3, ADAM23, DGKD, WHR1, ZNF804A, RIMS2, NXF3, FGD4, GDF2, SCN7A, TCEAL3, ABCC11, ZNF407, DIAPH2, HNRNPH3, GDF3, PITPNM3, LRIT1, AMT, GRIPAP1, KRT79, SNAPC1, RAE1, GLUD2, BEST3, SMARCA2, PNLIP, AKR1E2, CYP2E1, GFY, BLTP2, CCDC88B, ATG4A, MUC19, SYT6, TBX3, C12orf56

Column: supp_mcs.a001180_SuppTabS1.xls-indels-GENE
Caption: Supplemental Material
Genes (38): GTPBP8, SACK1G, CHD8, ARID1A, ZNF185, GSN, USP26, CCDC183, CTNND2, ATP6V1G1, HDAC4, BICDL2, CEP295, SEPTIN6, DGKQ, TBL1XR1, KCNC2, TP53, GTPBP2, CHRNA10, SHC2, DNAJB14, RFTN2, C6orf58, CYP2A13, SRRT, POU3F4, PCDHGA6, PYGM, CAMSAP1, SUN1, ZNHIT6, EPHB6, SPIRE1, RPL7A, CPTP, KLHL33, MYH13
